Gene lists read by software from the paper's tables and supplementary files (Rummagene). Names were converted to human gene symbols, whatever the organism studied; row order is not kept.

Genes (9): C12orf57 C2 C3 C4A C5 C6 C7 C9 SUPT20H
Column: Table_1.docx-0-Critic
Caption: music review outlets (range 5–50 yrs) including BBC Music, Gramophone, FonoForum, and Rondo (see **Supplementary material 1**)  Click here for additional data file

Paper: PMC9557232
